Paper: PMC7131892 (part 163 of 222)
Gene lists read by software from the paper's tables and supplementary files (Rummagene). Names were converted to human gene symbols, whatever the organism studied; row order is not kept.

Column: NIHMS1554664-supplement-Sup_DataSet_4.xlsx-GO_ALS_FB-Unnamed_113
Genes (67): AFTPH, AP2M1, APOD, ARAP1, ARF1, ARG1, ARHGEF16, ASIC1, ASTL, B3GNT4, BEST1, BTG4, C1QL1, CDK1, CDKN1B, CHRNB4, COMMD1, DLG5, DOC2A, DPP10, DRD2, DSC2, FAF1, GNAI1, GOLGA4, H3-5, HBM, JUND, KCNJ2, LSM10, LTO1, MYOG, NRG1, OSR2, PDE4B, PDIA6, PINX1, PLIN3, PPP3CB, PTK2, RBSN, RELA, RNF149, RORC, SDC1, SIDT2, SLC6A3, SLC7A7, SLITRK1, SMTNL1, SMURF1, SNCA, SSBP4, SSTR2, ST8SIA6, SYT2, TERF2, THBS4, TLN2, TMPRSS3, TRDN, TRH, UGT1A1, VANGL2, VAPB, VPS36, ZSWIM2

Column: NIHMS1554664-supplement-Sup_DataSet_4.xlsx-GO_ALS_FB-Unnamed_114
Genes (67): ADAMTS13, ADRA2A, ASS1, ATP6V1F, B3GNT5, CACNA1H, CEP95, CFL1, CLDN8, COPS5, CPNE9, CREB1, DCST1, DYNLL2, EN1, EPS8, ERRFI1, FGF1, GATA5, H2AX, IGHMBP2, IL18, IQGAP2, JCAD, KCNE3, KCNH7, KPNA7, MBOAT1, MRPL21, MYL5, MYO1G, NCK1, NDUFA3, NFATC1, NR4A3, NRXN1, OR13F1, P2RX4, PELI3, PGAP2, PLCB1, PLCG1, PNPT1, PPARG, PPY, PTAFR, PYHIN1, RAB5A, RACGAP1, RFC5, SCRIB, SLC11A2, SLC12A4, SLC22A11, SLC30A10, SLC47A1, SLC48A1, SLC7A11, SLIT2, SUMF1, TEX12, TRIB1, TRIM13, TWIST1, VPS25, WDR91, ZC3H8

Column: NIHMS1554664-supplement-Sup_DataSet_4.xlsx-GO_ALS_FB-Unnamed_115
Genes (64): ABAT, ANKRD17, ARHGEF25, ARID2, ATP6V0A4, BAIAP2, CACNA1C, CALM3, CD68, CEBPA, CHP1, CMKLR1, CNOT6L, COL8A1, COPA, CTSS, DRD3, ETFDH, FSHR, GCM2, GCNT4, GOLGA4, GPAM, GPR132, HBE1, HES6, HMGN3, HTRA1, IFT122, ITGB6, KBTBD8, KCNMB4, KLHL3, KPNA4, KRT33B, LDLRAP1, MVB12B, NFATC1, NMU, NTRK2, OXTR, PARK7, PCK1, PCSK7, PLAAT3, PYURF, RAD9B, REEP2, RPS26, RPS6KC1, SCN4B, SENP2, SLC20A1, SLC20A2, SLC6A12, SPINK14, SPOCK1, SRGN, STAC3, SWAP70, TLCD3B, TPD52L1, TRAF3, TRAF6

Column: NIHMS1554664-supplement-Sup_DataSet_4.xlsx-GO_ALS_FB-Unnamed_116
Genes (64): ACER2, ADA, AHSG, AKR1C2, AMIGO1, B3GNT8, BRMS1, CAV1, CD1D, CD274, CHEK2, CLIC4, CLTA, CNR1, CYCS, DAAM2, DAB2IP, DAPK1, DLG4, ECSCR, EGR2, FERD3L, GABRA2, GPR18, HBG1, HDAC1, HOMER1, IL2, INTU, KCNA3, KCNQ5, KIF15, LRRC3, LRRC4C, MAPK14, MDM2, MTHFR, MYADM, NABP2, NCAPD3, NR1H2, PDGFD, PEF1, PIGF, PIK3R1, PIK3R4, PRKCD, PSMG1, RNF25, RPL12, RTN4, SERPINB6, SERPINF1, SFRP2, SLC25A4, SLC44A2, SLC4A10, STXBP4, TEX15, TOP2A, TRPV4, TSPYL1, VPS4A, ZGPAT

Column: NIHMS1554664-supplement-Sup_DataSet_4.xlsx-GO_ALS_FB-Unnamed_117
Genes (60): ADAM8, ADGRB1, AP1M2, BARX1, CALHM1, CCL13, CCNC, CDKN1A, CENPU, CERS3, CITED2, CLIC3, CRTAM, DDC, DDIT3, EGFR, ERAP1, FGD6, FN1, G6PC2, GALNT11, GRM1, HBD, HTR1A, HTT, IPO4, IQGAP3, KCNA1, KCNA2, KCNK1, MPZ, MRPL42, MTSS2, MYB, MYO6, NOD2, NOG, NR5A2, PAK1, PDGFC, PIK3CD, PURB, RARA, RB1, RCHY1, SLC22A14, SLC25A23, SNAI1, SNX8, SRC, SSPN, SYT4, TAOK1, TERT, TLN1, TNFSF11, UQCRH, USP1, VRTN, WNT7A

Column: NIHMS1554664-supplement-Sup_DataSet_4.xlsx-GO_ALS_FB-Unnamed_118
Genes (63): ANAPC10, ARHGAP45, B3GNT3, BANK1, BNIP3, CCND3, CPT1A, CTNNBIP1, DBF4B, DOCK1, EPHB3, ERAP2, FBH1, FBXO25, GAL3ST2, GATA4, GCH1, GIPC1, GPATCH11, GRHL1, HBB, HDLBP, HMBOX1, HSPH1, IGFBP1, IGFBP3, IL6R, INPP5E, IRF1, IRS2, KCNG2, MYO5A, NCSTN, NOS1AP, NRGN, NUMA1, NUP62, PADI2, PFKM, PGAP6, PIWIL2, PLCB1, PML, RASGRP1, RPS27L, RPS6KL1, RTN3, RUNX2, S1PR4, SCN5A, SCNN1A, SHH, SLC26A1, SLC26A5, SLC6A1, SPINK5, STAT3, SUGT1, TERF2, TH, TMEM106B, VAMP8, XRCC2

Column: NIHMS1554664-supplement-Sup_DataSet_4.xlsx-GO_ALS_FB-Unnamed_119
Genes (60): ANXA2, ARID1A, BMP4, CAMK2N1, CAPN13, CASP9, CATSPERB, CATSPERE, CCR7, CDK10, CEND1, CLCN1, COX8A, DACT1, DBH, DGKI, DLC1, EFNA5, ENPP7, FANCI, GALNTL5, GHRH, GJA1, GRIA1, GRK4, H4C16, HAS2, HECTD2, HYAL3, IGFBP1, IL10, ITGA1, LDLR, LPIN1, LRRC8E, MERTK, MGAT4C, MPPE1, MYCN, NACC2, NOTCH1, PANX1, PARK7, PARP10, PGAP2, PLCG2, PTH1R, PTPRO, RAB8B, RNF138, RPL23A, SELP, SLC10A4, SLC38A1, SNTG1, SPC25, SYTL2, TMEM131L, VEGFA, YTHDF2

Column: NIHMS1554664-supplement-Sup_DataSet_4.xlsx-GO_ALS_FB-Unnamed_120
Genes (59): ABAT, ANGPT1, ANO3, ARG1, ARIH1, ATM, ATP8A2, B2M, BAG5, BRAF, CAPZA1, CCNB1, CD300LG, CD80, CDK9, CELF1, CENPH, CENPW, CTHRC1, CTSS, DAPK1, EDN2, EXPH5, EXT1, FOXS1, FUT6, GHR, GSN, HUS1, HYOU1, IL1RAP, KCNE1, LEP, LRG1, LRRC8C, LRRTM1, MRPL38, MUC1, NANOS1, NDUFV2, NRSN2, OPRM1, PNPLA7, POU4F2, PRAM1, PRKCA, PSD3, RAX, SLC10A6, SLITRK6, SOX9, SPATA13, SPP1, TICRR, TTPA, TYRP1, WEE2, WWP2, ZEB1

Column: NIHMS1554664-supplement-Sup_DataSet_4.xlsx-GO_ALS_FB-Unnamed_121
Genes (60): ABCA2, ADD3, AP1G1, AQP5, ATP13A4, ATP6V1E1, B4GALNT4, BLOC1S1, BRIP1, C5AR1, CA8, CCN2, CCR2, CCT2, COX5A, DACT1, DCUN1D3, DUSP19, ETS1, FEZF2, FGF23, FLCN, GAS6, GRIN2A, HTT, IL1B, INPP5J, KL, KLF4, KLHL26, LGALS8, LRRC8D, PAK1, PCSK2, PLCH2, PLN, PPP1R9A, PRLR, PRSS23, PSMD9, PTPN22, RACK1, ROBO2, RRBP1, SAMD8, SCG2, SCRIB, SDCBP, SENP2, SLC16A1, SLC2A12, SLC4A9, SMARCA5, SPINK8, SRC, TIAM1, TOM1L1, TUT4, UBA52, VAX1

Column: NIHMS1554664-supplement-Sup_DataSet_4.xlsx-GO_ALS_FB-Unnamed_122
Genes (58): ABHD17B, ACTL6A, ADGRB3, ANO5, BMP2, BSND, BTBD9, CCNL1, CPLANE1, DCTN5, DRD2, F2, FAHD1, FCER1G, FLRT2, GALNT9, GAS2, GNGT1, GPR68, HNF1A, ITIH2, KCNIP1, KCNRG, KRAS, LAMP5, LRP4, MRPL53, MSTN, MTMR12, MYO5A, NKX6-2, PIK3AP1, PIK3C2G, PIK3CA, PIP5K1C, PPP2CA, PRDX1, PRSS12, PTPRD, REG3A, RGPD4, SLC12A7, SLC12A9, SORCS3, ST3GAL2, STARD3, STX6, STXBP4, SYCP2L, TCF21, TIAM1, TMEM129, TP53, TRAIP, TRPV4, TRPV5, TSC1, ZNF675

Column: NIHMS1554664-supplement-Sup_DataSet_4.xlsx-GO_ALS_FB-Unnamed_123
Genes (58): AKAP6, ALDOA, ARC, B3GALT5, BMAL1, CARM1, CCL11, CD63, CLDN16, CNN3, D2HGDH, EIF2AK4, ENPP1, ERAP1, F2RL3, FAF1, FGF1, FGF18, FGFRL1, FKBP1B, FOXO3, GAPDH, GFRA4, GHRL, HBA1, HCLS1, HMGA2, HNRNPU, IL10, IRAK4, KCNA4, KIT, LAX1, LMO2, LPAR1, NF2, NPTN, PDIA3, PDPN, PIP4K2A, PLA2G6, PLCZ1, PLK1, PPP3CA, RAB11FIP2, RNF138, SALL2, SLC22A13, SLC26A7, SPDYA, SV2A, TGOLN2, THBS2, THY1, TRIM56, VPS36, VPS4A, ZNF655

Column: NIHMS1554664-supplement-Sup_DataSet_4.xlsx-GO_ALS_FB-Unnamed_124
Genes (58): A3GALT2, AGAP2, AHCTF1, ARID5B, ARL8B, B4GALT3, CALM3, CAMK2N2, COG3, CRHR1, CUBN, CYP7B1, DHTKD1, DRD1, EHF, EIF2S1, ERAP2, F2R, FBXW10, FOXN4, GDF11, GDF5, GIP, GNPTAB, INO80, IQGAP1, KCNJ14, KIT, LDB1, LRP8, MAP3K3, MCHR1, NCKAP1L, NOD2, PDGFRB, PIGF, PLCG2, POU4F2, PRCC, PRDX6, RNF112, RPS29, SIGIRR, SLC26A9, SLC4A3, SLC5A12, SLIT1, SMAD3, SPARCL1, SPINT1, SPP1, SPRY4, STK39, TNIK, TRIM71, TWF1, VANGL2, ZNF365

Column: NIHMS1554664-supplement-Sup_DataSet_4.xlsx-GO_ALS_FB-Unnamed_125
Genes (58): ADAM17, AIPL1, AKR1C1, ANO6, BRSK1, CACNB4, CASP3, CD3E, CFDP1, CHUK, COG7, CSRP3, DCHS1, DGKI, DIPK2A, DKK1, EDNRB, EGFL7, EIF4A3, ELF5, ESYT2, FOXO1, GALNT17, ID1, IDH2, INPP1, INTS3, KALRN, KCNIP3, KEL, KLF9, KLKB1, LEF1, LOXL2, MIA3, MICAL1, MRPL23, NAPG, NOS1AP, PDCD10, PHB2, PPARD, PSTPIP2, PTCH1, RILP, RINL, SDC4, SEPTIN12, SHISA7, SLC22A8, SNX19, ST6GALNAC6, STAM, TGFA, VGF, WNT3A, XDH, ZNF738

Column: NIHMS1554664-supplement-Sup_DataSet_4.xlsx-GO_ALS_FB-Unnamed_126
Genes (56): ACP2, AGRN, AGT, BUB3, CABP1, CCN2, CDKN2AIP, CLDN1, COPB1, CSF1R, CTSB, DAB2IP, EFNB2, EPO, KCNK4, MAFB, MPPE1, MTMR4, MYO6, NABP2, NR4A3, NRG2, OPA1, OPRM1, PGAP3, PIGP, PLA2G4E, PLEKHH2, POU4F2, RAB4A, RNF213, RPL17-C18orf32, SH3GL1, SHMT2, SLC1A7, SLC22A9, SLC26A11, SLC30A3, SPINT2, SPRED1, TFCP2, THRA, TNFRSF4, TNFSF11, TNNI3, TOR1B, UBA52, UBE2Q1, USP37, VAMP2, VEGFB, WNT3A, WNT5A, WNT7A, WNT9A, ZCCHC14

Column: NIHMS1554664-supplement-Sup_DataSet_4.xlsx-GO_ALS_FB-Unnamed_127
Genes (56): AKT1, ATP1A1, BRCA2, C2CD3, CADPS, CCL21, CHP1, CLSTN2, CTDSP1, EDNRB, EFNA1, ENAH, FGF17, FZD9, GABRG3, GCNT1, GOSR2, HABP4, HHEX, IRF1, JUN, KCNA5, KCNB2, KCNJ13, KCTD13, LRTM2, MAPK14, NDUFB1, NEU3, NKX2-8, NOS1AP, PDLIM7, PIP4P2, PLA2G2A, PMPCA, PPL, PRKAR2A, RAB3B, SBDS, SERP1, SHISA9, SKA1, SKOR2, SLC9D1, SPDYE1, SSTR5, SYT5, TGFB3, TIPE3, TMEM165, TOR1A, UBA52, UBE2V1, WDR45B, WNT7A, ZFYVE27

Column: NIHMS1554664-supplement-Sup_DataSet_4.xlsx-GO_ALS_FB-Unnamed_128
Genes (56): ADORA1, APOE, ASAH2, BMP4, CASP7, CCL19, CNOT9, DBI, EGR3, ESRRB, FEZF2, FIGNL1, GREM1, GRIN2A, HEMK2, IL10, IL17A, KIF1A, LRP5, MAPKAPK3, NIFK, P2RX4, PI4K2A, PIF1, PINK1, PLPP3, PPP1R9A, RAC1, RAG2, REN, RPL41, SEMA4C, SHANK3, SHISA6, SIX3, SLC26A6, SLC61A1, SLC6A20, SLC6A4, SLC7A11, SLC9A2, SRC, STATH, STX17, TARDBP, TIAM1, TJP2, TRNP1, TTN, UGT2B15, UQCR10, USP7, VEZF1, WNT10B, ZCCHC2, ZFP36L1

Column: NIHMS1554664-supplement-Sup_DataSet_4.xlsx-GO_ALS_FB-Unnamed_129
Genes (53): ABCG8, ACVR2B, ACVRL1, ARL13B, B3GALT2, CC2D1B, COMMD6, CRY2, CTNNAL1, CTSV, DMTN, DYNC1LI1, EPGN, EPO, FMN2, GATA4, GPAM, GRB7, GUCY2D, HTRA1, IL17F, IL1B, INHBB, IRS2, LRP8, LRRK2, MYO5A, NDUFA12, NKX3-1, OMD, OTUD3, PARP1, PDIA4, PIK3AP1, PLA2G2E, RAB5C, RPS28, SCN5A, SLC25A10, SLC2A13, SLC51A, SLC5A7, SLC6A18, SNX14, SPTBN2, SRSF1, SUPV3L1, THEM4, TJAP1, TTN, UBE2O, UGT2B17, YIPF2

Column: NIHMS1554664-supplement-Sup_DataSet_4.xlsx-GO_ALS_FB-Unnamed_130
Genes (53): AKR1C3, AKT1, APOA2, BACH1, BRAF, BRCA2, CALM2, CCR3, CD63, CHSY3, CLCNKB, CLDN19, CNTN2, CRTAP, CTDSPL, CTSF, EPB41, EPCAM, FGF18, FGFR4, GATA4, GCG, GHRL, GHSR, GLP1R, GOT1, GPRC5B, GRIN3B, HDAC2, HRC, HSPD1, IMMP2L, KLF4, KLHL38, MMD, MRPS17, MYO1C, NSMCE2, PCNA, PIP5K1C, PPT1, RAB30, RELN, SGPP2, SLC25A4, SLC2A2, SMO, SYTL3, TNFSF9, TPP1, TRPC6, WHAMM, ZEB2

Column: NIHMS1554664-supplement-Sup_DataSet_4.xlsx-GO_ALS_FB-Unnamed_131
Genes (52): AKR1B10, B3GNT6, BLOC1S1, BUB1B, CASP9, CCDC88A, CDK5, CDK9, CPN1, DCAF1, EGFR, GALNT15, GIP, GPLD1, ICOS, IGF2, IL1RAP, INHBA, KALRN, KCNC4, KCNQ3, KLC2, KNL1, LAMTOR3, LRRC17, LUZP1, MMP10, MMP14, MYC, NDUFA6, NKX6-1, NOG, PCGF6, PIGK, PNPT1, POGLUT1, PPP1R9A, PRR5, RB1, RNF139, RNF152, S100A6, SLC22A10, SLC5A10, SLC9B2, SMG1, TMEM108, TNFSF14, TNN, TRPM4, WASF2, ZNF431

Column: NIHMS1554664-supplement-Sup_DataSet_4.xlsx-GO_ALS_FB-Unnamed_132
Genes (53): ADAMTS13, AKR1C4, ANK2, ANKH, ANO9, ANXA4, APP, ATP23, BRCA2, CCR7, CD2AP, COLGALT2, CXCL16, DAB2IP, DDC, DIAPH1, DUS2, DUSP1, DYNC1I1, ENTPD5, ETS2, FNBP1L, HMGCR, HPGD, IRF4, ITPR2, KALRN, KCNQ4, LTV1, LYRM7, MCPH1, MMS22L, MPV17L2, MST1R, NRG1, PDE4B, PDE6A, PPM1L, PPP1R9A, RPS7, RUSC1, SIPA1L1, SLC6A5, SNX27, STK25, TADA3, TMPO, TRAF6, TRIM72, TWSG1, UBE2D3, UCN, ZNF703

Column: NIHMS1554664-supplement-Sup_DataSet_4.xlsx-GO_ALS_FB-Unnamed_133
Genes (52): ACVR1C, AIMP1, BRSK1, C19orf12, CD164, CDKN2B, CLCN3, COX8C, CREB3L1, CSN3, DCTN2, DLG4, DNM3, FOXB1, FOXF2, GABRA5, GINS4, GOLPH3L, H3-3A, HEXA, IQGAP3, KIT, KLK1, LAYN, LRRC26, MLIP, MYORG, PARK7, PDE6B, PELI1, PML, PRKCD, RAB1A, RERE, SEC24A, SEMA4D, SEPTIN7, SGMS1, SHANK1, SLC16A1, SLC4A2, SLC5A9, STX17, STX3, TNNI1, TOR2A, TPH1, UBE2U, UFM1, WDR81, ZBTB1, ZNF276

Column: NIHMS1554664-supplement-Sup_DataSet_4.xlsx-GO_ALS_FB-Unnamed_134
Genes (52): ADORA2A, AQP3, ATM, BMP10, CFL1, CLCNKA, COL6A3, COLQ, COXFA4, CYP1A1, DNAJC13, DRAXIN, EGFR, EIF2S1, FMNL3, GIPC1, HDAC3, HOXB13, IMMT, ITM2C, JUND, KCNH1, KIF11, KLHL41, KLK2, MLST8, NACC2, NR2C1, NRG2, NTRK1, PEAR1, PFKFB2, PIGX, POU2F3, PROX1, PRRT2, RAB6A, RET, RGS12, SCN5A, SELENOK, SHANK2, SHARPIN, SLC7A7, SLC8A2, SLC9B2, SNAP25, SNAPIN, SNX25, STAC3, UGT2B11, ZNF675

Column: NIHMS1554664-supplement-Sup_DataSet_4.xlsx-GO_ALS_FB-Unnamed_135
Genes (51): ALB, ARC, ATG4B, ATM, BCL2, BTG2, CHEK1, CRY2, DLG4, EDN3, EHD1, FRS2, GABRD, GATA6, GDNF, GNG3, ITGAV, ITGB3, KCNC2, KCNQ5, KIF14, KLHL33, LCAT, LRRFIP1, MYO10, NDUFAF2, NOTCH1, OGDHL, PDPN, PKD2, PLA2G2F, POLG, RAC2, RARG, REN, RHOH, RSPH1, S100A9, SEC24C, SGMS2, SLC26A2, SLC38A2, SYT11, TBX1, TMBIM1, TRPM4, USP8, WNT5A, WWP2, XIRP2, ZP3

Column: NIHMS1554664-supplement-Sup_DataSet_4.xlsx-GO_ALS_FB-Unnamed_136
Genes (51): ACVR2B, AHNAK, ARHGAP35, CACNA1B, CAMK2N1, CAPZA3, CDH16, CHEK1, CHUK, CKAP4, CLCN1, CPLX1, CTRB1, DDB2, ELOVL7, FGF17, GABRA5, GHSR, HES3, HEXIM2, IL1B, ILK, IQGAP2, KCNC2, LMOD1, LRRTM3, LTO1, MAPK8IP3, MAPKAP1, MELTF, MRPL12, PDE6A, PDLIM5, PMF1, PRKD1, RELN, ROPN1L, RPS7, SDHD, SLC24A2, SLC34A1, STARD10, SYT4, TCIRG1, TGFBR2, TP53, TRPM6, TWSG1, UBE2L3, UGT1A9, USO1

Column: NIHMS1554664-supplement-Sup_DataSet_4.xlsx-GO_ALS_FB-Unnamed_137
Genes (49): ACVRL1, ARMC7, ARPC2, ARSK, AVPI1, BCL6B, CALR, CLOCK, CTRB2, DISC1, ETFRF1, FGD2, FKBP1B, FLT3, FOXJ1, FOXP1, GLMN, GPHRB, GPR12, KIN, KLHDC8B, KREMEN2, LRWD1, LTO1, MCU, MYO1A, NF1, NFIC, NKX3-1, NTS, OPA1, PARD3, PAX8, PEX5, PHB2, PKIG, RAB3B, RAB8B, SERINC5, SHISA7, SIRT3, SLC11A2, SP1, SYBU, SYNJ1, TM6SF1, UCN, UGT1A1, USP19

Column: NIHMS1554664-supplement-Sup_DataSet_4.xlsx-GO_ALS_FB-Unnamed_138
Genes (51): AP2A2, ARHGEF15, BARHL2, BCAS3, CAMK2G, CHSY1, CLCN1, CLVS2, DDX54, EPO, FOXA2, FOXE3, GFI1, GPX8, GRM5, IGF2, IL1A, IL1B, KASH5, KCNIP2, KLHL32, LRRIQ4, NDUFS3, NIPBL, NKX6-1, NOD2, PCSK9, PDGFA, PDLIM5, PIGO, PLA2G4D, RAB11FIP5, RPL17, SLC28A1, SLC30A1, SLC41A1, SOD1, SPTA1, STXBP4, SWSAP1, SYT6, TAOK2, TBX6, TEK, TLR9, TRAF6, UGT1A8, VMA22, VPS29, WARS1, XRCC4

Column: NIHMS1554664-supplement-Sup_DataSet_4.xlsx-GO_ALS_FB-Unnamed_139
Genes (51): ABLIM2, APP, ARL6IP1, ASS1, ATP1A1, AXL, CTSE, DCLRE1C, DCTN1, DEAF1, DPM3, ERAP1, FASTKD5, FGFR4, HMGA2, KCNJ5, LPO, MAP2K1, MC4R, MDM2, MELTF, MYBBP1A, NAPB, NDUFA7, NF1, NR1I3, NR4A1, NTRK1, PTH, PYDC2, RAB5B, SHISA6, SLC2A8, SLC4A5, SLC6A1, SNX30, SOD1, SORT1, SPTSSA, STEAP3, SYCE2, TBX20, TCP1, TENM4, THOP1, TOM1L1, TRPC4, UGT1A10, VASP, ZFP91, ZNF281

Column: NIHMS1554664-supplement-Sup_DataSet_4.xlsx-GO_ALS_FB-Unnamed_140
Genes (47): ADORA1, ADSL, AFAP1L2, AGT, AKT1, AP2A1, AQP2, ATF3, AZU1, C5AR1, CDK5, CLDN4, CLTC, COLQ, CREB3L4, ERAP2, FFAR2, FIGNL1, FXN, GJA1, GPR83, HACD1, INO80C, INPP5F, ITGB6, ITPR2, LILRB2, LMBRD1, MASTL, MIDN, MMP24, PAK1, PARD3, PGAP3, RAB35, RAD23A, RAD9B, RNF220, RYR1, SHROOM1, SLC34A2, SPC24, SPX, STX17, SYT9, TMEM107, TPT1

Column: NIHMS1554664-supplement-Sup_DataSet_4.xlsx-GO_ALS_FB-Unnamed_141
Genes (49): ALX1, ATP6V1G1, ATP7B, AVPR1A, BEST1, BPNT1, BSN, CAB39, CARM1, CATSPER3, CCL25, CHEK2, CHRNG, COX19, CSRNP1, CX3CR1, CXCL10, DYNC1H1, EME1, EN1, ENHO, FFAR1, GCG, GOLPH3L, JPH2, KL, KTN1, MICALL2, MTOR, MUC5AC, NHLRC1, PDE6B, PMEPA1, PSMD1, RAB23, RET, SCN2B, SGPL1, SHH, SLC13A3, SLC22A25, SMC6, TMED7, TNFSF11, TP53, TRH, UGT1A7, VSTM5, ZFP36L2

Column: NIHMS1554664-supplement-Sup_DataSet_4.xlsx-GO_ALS_FB-Unnamed_142
Genes (47): ADRA2A, ATP13A3, ATP8B2, CACNB2, CDKN1A, CPLX1, ETV5, GRIK2, HSPH1, ICOS, IDO1, IFIH1, ILK, IRS1, KCNJ2, KLK15, LGI4, LIPC, LRRC8B, MAP4K2, MAPK4, MMS19, MSX1, NR1D1, NR1I2, NSMF, PIRT, PRCP, PRKD1, RAC1, RAD17, RRAS2, SCN8A, SCRIB, SGO2, SLC45A3, SMPD1, SNCA, SNX3, STX11, SYT12, TIRAP, TSPAN8, UGT1A4, VHLL, YWHAG, ZNF580

Column: NIHMS1554664-supplement-Sup_DataSet_4.xlsx-GO_ALS_FB-Unnamed_143
Genes (48): ACER1, ADAM9, ATPSCKMT, BATF, BUB3, CABYR, CAPZA2, CDS1, CGGBP1, CISD2, CLASP2, EAF2, EGR1, FABP5, FIG4, GRB7, HSD17B4, HSP90B1, HUS1, ILK, IRS1, ITPR1, LRRC8B, LYST, MACF1, MOSMO, MPHOSPH8, MYO1A, NDEL1, NDFIP1, P2RY12, PI4KA, PIGY, PSMD2, RAB11FIP5, RHOT1, SCGB2A1, SETD2, SHANK3, SLC12A4, SLC22A24, SLC3A1, SLC5A11, SNCG, SOCS6, SPTBN1, SWAP70, TNFSF12

Column: NIHMS1554664-supplement-Sup_DataSet_4.xlsx-GO_ALS_FB-Unnamed_144
Genes (48): AKT1, ATP2A2, ATRAID, BTG3, CACNA1E, CERCAM, CNOT1, DCTN1, DEGS2, FBXL22, FN1, FOXO1, GALNT4, GPAT4, GPER1, HRH4, IFI16, IL12B, INS, KCNS1, LNPK, LRRC24, MEN1, NDEL1, NDUFS6, NLGN2, NMT1, P2RY12, PAICS, PDCD6, PKIA, PNKD, PPIB, PRSS36, PTK2, PTPN13, RARA, RGMA, SFR1, SLC22A12, SLC37A1, SLC51B, SSBP2, STX6, TBC1D21, TNFRSF10B, TOPBP1, TWF1

Column: NIHMS1554664-supplement-Sup_DataSet_4.xlsx-GO_ALS_FB-Unnamed_145
Genes (48): ADORA2A, ADRA1A, APLNR, BACE2, BCL10, BMP4, CDK5, CHUK, COL3A1, DNAJC13, GH1, HOXB13, IGFBP1, IL1R2, IL6ST, INS, ISLR2, ITGB3, KCNJ1, KDELR2, KDR, LGALS3, LNPEP, MEAF6, MIB2, MTMR14, MYRIP, NF2, NKX6-1, NOD2, NOG, NOS1AP, NRG4, POLG2, SCN2A, SERINC2, SLC12A5, SLC22A1, SLC22A6, SLC2A6, SOCS5, SUPV3L1, TMEFF2, TWF1, UGT2A2, UMOD, XPC, ZNF300

Column: NIHMS1554664-supplement-Sup_DataSet_4.xlsx-GO_ALS_FB-Unnamed_146
Genes (46): AKAP6, ASAP1, BAALC, C5AR2, CCT8L2, CDK5R2, CHP1, CRK, EME1, FLOT2, GAD2, GNRH1, GRIN2B, HESX1, HMGA2, HMGB2, IFI30, IGF2, IL12A, IL33R, INKA1, JTB, KCNK15, KISS1, LRP4, MYO5B, NDUFC2-KCTD14, NECTIN2, NPPA, NPR2, NSMCE2, OTUD3, P2RY1, PIGO, PILRB, PRLR, PTGER2, SACM1L, SFTPB, SLC1A7, SPPL2A, TANK, TMF1, TOPORS, VGF, YBEY

Column: NIHMS1554664-supplement-Sup_DataSet_4.xlsx-GO_ALS_FB-Unnamed_147
Genes (45): ANK2, AP3B1, ATP6V0E1, B3GALNT1, CALM2, CAPN12, CATSPERZ, CAVIN3, CDKN2A, CNOT8, COL4A3, DRD3, ENPEP, FRMPD2, HDGFL2, INPPL1, KIF4B, KLHL14, MAD2L1, MCTP1, MED1, MRS2, MSGN1, NDUFA7, NSMF, OSTF1, PAXIP1, PIK3CA, PLEK, QARS1, SHOX2, SIAH1, SLC34A3, SLC45A1, SNX9, SPTBN4, SYT5, SYT9, THY1, TLR4, TMEM165, TOR1A, TPM4, ZFP36L1, ZNF148

Column: NIHMS1554664-supplement-Sup_DataSet_4.xlsx-GO_ALS_FB-Unnamed_148
Genes (44): ACAP2, AFDN, ANO7, CDC25C, DYNLL2, EEF2, EGF, FLT3, FOSB, FRS2, GJA1, GLB1, GSN, HTT, INSR, KCNA5, KCNK17, KCNS3, LRRC15, MAP2K1, MARCHF5, NETO1, NRGN, PAPPA, PCSK9, PDGFRA, POU4F2, PTCH1, PTH1R, RAD21, RBPJ, RIMS2, SFTPD, SLC23A1, SLC2A8, SLC9C2, STXBP3, SYNCRIP, TONSL, TPRKB, VAMP2, VDAC1, XPA, ZNF589

Column: NIHMS1554664-supplement-Sup_DataSet_4.xlsx-GO_ALS_FB-Unnamed_149
Genes (43): ACTN4, ADM, ANK2, ASPH, CACNG2, CDH2, CDKN2AIP, CHMP7, CNOT11, COL22A1, DHX9, EFNA1, ELOVL6, FOXQ1, GPR27, GRM1, HNRNPA2B1, IFT140, MALT1, MARCHF9, MOBP, MYC, NKX2-2, NOL6, P2RX4, PARK7, PIK3CD, PIP4K2C, PITPNC1, PPFIA3, PTPN22, RECQL4, SHANK1, SLC10A2, SLC12A8, SLC16A14, SLC26A6, SMURF1, SNX4, SPPL2C, STX17, TRPM4, VENTX

Column: NIHMS1554664-supplement-Sup_DataSet_4.xlsx-GO_ALS_FB-Unnamed_150
Genes (43): ATP13A4, CCL19, CCNA2, CD36, CEL, CKS1B, COL5A1, CST11, DONSON, FLI1, GLIPR1, GPNMB, GSN, LMLN, MMP7, MPPE1, MRNIP, MYRIP, NFIL3, NR0B2, PHB2, PIKFYVE, PIP5KL1, PJA2, PKN1, PLXNB2, PRRT2, PTK2, RABEPK, RAP1A, SDC2, SERPING1, SHISA9, SKA3, SLC15A2, SLC25A22, SLC26A5, SLC26A6, TAL1, TRH, USP47, VTCN1, WNT7A

Column: NIHMS1554664-supplement-Sup_DataSet_4.xlsx-GO_ALS_FB-Unnamed_151
Genes (40): ATM, BACE1, BTG2, CASP1, CDK1, CDX2, CRTAP, FBXO32, FUT3, FZD7, HPSE, IL33, IL6, IL6ST, JAGN1, KASH5, KCNJ10, LACRT, LMOD2, NCKAP1L, NF1, NFIA, P2RY6, PAK4, PIK3R1, POU4F1, RAB4A, RAB8A, SDC2, SEC16A, SIAH3, SLC15A4, SLC6A20, SNAP25, STEAP3, THRA, TRIB1, TRIM13, TRPV5, WLS

Column: NIHMS1554664-supplement-Sup_DataSet_4.xlsx-GO_ALS_FB-Unnamed_152
Genes (42): AGT, ANAPC16, AQP4, ATP2B2, CASP5, CD2, CHD7, CHRM1, DAG1, FADS1, GET4, GRIN2B, HEMGN, HES5, HTR1A, IL2RA, INSR, LAMA5, MOB1B, MTSS1, MZB1, NR1D1, ORMDL3, PAM, PFKFB2, PRMT2, SLC9B1, STAM2, SYT4, TMEM150A, TMEM175, TMPRSS12, TNFSF13, TRIM58, TRIM71, USP6NL, VPS33A, YIPF3, ZEB2, ZFYVE9, ZIC1, ZNF219

Column: NIHMS1554664-supplement-Sup_DataSet_4.xlsx-GO_ALS_FB-Unnamed_153
Genes (41): ARHGEF16, ASCL1, BMAL1, BRSK1, CDH2, CDK5R2, CENPN, CERS6, CHD7, DAG1, E2F7, EDN3, ETS1, FCHO2, FEZF2, FGG, FLVCR1, GBP1, GPR55, HIKESHI, HMGA2, IL22, KCNC1, KIT, KLK12, LIMS1, MAP1LC3B, MEIOB, PLA2G4F, PLK3, PODN, PRKDC, SEMA4C, SLC17A8, SLC30A3, SLC9B2, SYTL2, TFAP2A, TNIP1, TRIM59, ZNF358

Column: NIHMS1554664-supplement-Sup_DataSet_4.xlsx-GO_ALS_FB-Unnamed_154
Genes (41): ANXA1, ATP1B2, BTBD18, C1QTNF1, CLTC, EGFR, EREG, FGA, GABPA, GFAP, GRM5, HFM1, HTR2B, IFT54, INPP5D, LAMTOR1, LINGO1, LPAR3, MMP13, MRNIP, MYO1E, NDEL1, NRXN1, P3H1, PDCD4, PDGFD, PINX1, PRSS48, RAB1A, RNF207, SH3BP5L, SLC12A6, SLC19A1, SLC45A2, SMARCA4, SNX17, SPTLC3, SYT6, TDRD5, WIPF2, ZNF202

Column: NIHMS1554664-supplement-Sup_DataSet_4.xlsx-GO_ALS_FB-Unnamed_155
Genes (40): APOA2, B3GALT1, BATF, BMP4, CCNE2, CENPV, CHRNA10, COL24A1, CUZD1, DNAJB1, DSCAM, EDNRB, EPHA1, FBXO4, FGB, GRB14, GRP, GSG1L, HAVCR2, IRS1, ITGA11, MMP23B, NPPC, PEDS1, PHACTR4, PHLDA3, RMC1, RNF6, ROBO1, SLC2A1, SLC6A18, SLCO4C1, SMC6, SNX22, SP2, TH, TLN2, TP53, VPS51, ZNF385A

Column: NIHMS1554664-supplement-Sup_DataSet_4.xlsx-GO_ALS_FB-Unnamed_156
Genes (40): ANK3, APOA1, ARHGDIA, ARV1, ATRAID, BACH1, C2CD2L, CHMP3, CIB2, CLOCK, CTSE, DCTN5, DOK2, DTX1, FGG, HAS2, IL1B, KCNA5, LEP, NPC1, NRG4, NSMCE2, RAN, RGS14, RPL26, SCRIB, SFN, SLC13A4, SLC25A33, SLC29A2, SLC40A1, SMARCAD1, SYNPO, TMEM79, TNNI1, TRIM71, UBE2V1, WIPI2, YWHAH, ZNF668

Column: NIHMS1554664-supplement-Sup_DataSet_4.xlsx-GO_ALS_FB-Unnamed_157
Genes (38): ABCB6, ADCY5, AKT1, ANGPTL3, APH1B, BCL2, BMP2, BRINP3, CACNG6, CCL21, DDIT3, DNAJC13, E4F1, ERG, FEV, FGA, HELQ, HMGN3, HNF1A, LDLRAP1, LPAR3, LRRTM4, MME, MYOD1, NLGN1, NPR2, NT5E, PIGG, PLA2G1B, PLK1, PPP1R9A, RPTOR, SACK1A, SLC22A1, SLC25A18, SLC4A2, SNTB1, VTI1A

Column: NIHMS1554664-supplement-Sup_DataSet_4.xlsx-GO_ALS_FB-Unnamed_158
Genes (38): ABAT, AP1AR, ATG14, BCL10, CDK5R1, CDT1, CFL1, CGA, CNR1, COL8A2, ELK4, FGG, FOXA1, HCRTR2, IHH, LEP, MITD1, MMP1, MORC3, MYO1D, P2RY1, PDE9A, PI4K2A, PIK3CD, PLEKHB2, PPP4R2, RPS6KB2, SEMA7A, SHC3, SLC14A2, SLC7A13, SNAPIN, STAT5B, TESPA1, THAP11, TOPBP1, TRPM4, UGT8

Column: NIHMS1554664-supplement-Sup_DataSet_4.xlsx-GO_ALS_FB-Unnamed_159
Genes (38): ABLIM3, AIRE, BMP2K, CASP4, CD19, CD207, CDH2, CDO1, FGA, GAL3ST3, INTS7, ITGB2, LEP, LTBP2, MIS12, MUC20, NCF1, NFASC, PIGG, PIN1, PKDREJ, PSEN2, RC3H1, RNF168, S100A1, SCG2, SEC31A, SEPTIN5, SLC16A9, SMAD2, SOCS4, STX11, TCF7L2, TPRA1, TRPC4, TRPC6, ZBTB5, ZFYVE27

Column: NIHMS1554664-supplement-Sup_DataSet_4.xlsx-GO_ALS_FB-Unnamed_160
Genes (38): AANAT, ABRA, ATP6V1C2, B3GNT5, BTC, CHTF18, DLGAP1, DPP4, DRD1, E2F6, EPB41, EPHA4, FGB, GPNMB, GRB2, HMGB2, KCNJ10, LAMB2, LEF1, LMNA, MAD2L1, NKX6-1, NPHS1, NUMB, PAK2, PARP1, PTPRJ, RAB11FIP5, SEPTIN2, SH3PXD2B, SLC34A1, SLC37A4, SLC6A5, TGFB3, UCP2, USO1, VPS37A, ZBTB7B

Column: NIHMS1554664-supplement-Sup_DataSet_4.xlsx-GO_ALS_FB-Unnamed_161
Genes (38): ACER2, ATP13A2, CCNT1, CFD, DAG1, DSCAM, FBN2, GCSAM, GPR68, IER2, IP6K1, KCNMB4, LDHA, NETO2, NPM1, NSMCE1, OSR1, PAK1, PLXNB1, PRDM9, PTH1R, PTPN11, PTTG1, RAC1, RAG2, RIMS2, RMDN3, SAFB2, SEC24B, SHANK1, SLC33A2, SLC6A6, SLC9A4, STK11IP, SV2B, TMEM59, WHAMM, ZEB2

Column: NIHMS1554664-supplement-Sup_DataSet_4.xlsx-GO_ALS_FB-Unnamed_162
Genes (37): ADAMTS8, AGT, AJUBA, CCNB2, CENPX, CLSTN1, CNBP, COL2A1, ELAPOR1, EPO, FKBP1B, FOXH1, IL6, INHBB, KCNC3, KCNG2, KEL, KNDC1, MARCHF1, MARCKSL1, NAPEPLD, NRXN1, PLAAT3, PLCE1, PRKAG1, RAD21, RHOB, SCRIB, SFN, SLC3A2, SPINK1, ST8SIA3, SYN3, TAOK2, VAMP1, VCPIP1, ZFYVE28

Column: NIHMS1554664-supplement-Sup_DataSet_4.xlsx-GO_ALS_FB-Unnamed_163
Genes (38): ANAPC2, ANXA7, ASS1, BMP10, CAMKMT, CLDN7, DACT1, DEFB1, DHH, EXOC3L1, FAM20C, GAS6, GBA1, GLUL, GPAM, HCLS1, IKZF3, LAMTOR2, MARCHF7, MYO1D, P2RX4, PCYOX1L, PIP5K1C, PRNP, RACGAP1, RUFY1, SETMAR, SHC2, SLC22A11, SLC6A11, SNF8, SPIDR, STON2, TIRAP, TMPRSS11F, VCAM1, WASHC2C, ZFPM2

Column: NIHMS1554664-supplement-Sup_DataSet_4.xlsx-GO_ALS_FB-Unnamed_164
Genes (37): ADRA2A, ALOX15, ANKLE1, ANXA2, BLK, CD19, CD274, CDK5R1, CFL1, CNGA4, DAZAP2, DUOX2, E2F7, FLNB, GADD45G, GMEB1, HLX, ITGAV, LATS1, MFSD2A, MMP17, NFXL1, NUDCD2, PCLO, POGLUT3, PTPN11, RHBDD1, RIMS2, SCAMP2, SMC6, SYNPO, TAFA4, TSPYL5, VLDLR, WASHC5, WLS, WRN

Column: NIHMS1554664-supplement-Sup_DataSet_4.xlsx-GO_ALS_FB-Unnamed_165
Genes (38): AMBN, ATP1A1, BDNF, CAPN8, CAV3, CDH11, CLDN1, CPAP, EFNA5, FGF2, FURIN, GAP43, GRB2, HCLS1, IL10, IL1RN, IRX1, LCP1, NFIA, NR1H2, NRXN1, PLEKHM2, POLL, PSAPL1, RET, SFRP2, SLC18A3, SLC20A2, SLC27A1, SLC41A1, SNX19, SNX7, SSH3, STOM, SYCE1, TACSTD2, VPS11, ZFYVE19

Column: NIHMS1554664-supplement-Sup_DataSet_4.xlsx-GO_ALS_FB-Unnamed_166
Genes (36): ADORA1, BASP1, BBS5, BRD7, CACUL1, CEBPB, CLTC, CTNNA3, DCHS1, DPM3, ENY2, F2, GPNMB, IRX2, KLF4, LAMTOR1, LCK, LMX1A, LRRC19, LRRK2, MAFA, MYD88, NET1, NIBAN2, PIK3R1, PSMB10, RAG1, RAMP2, RAP1GDS1, SLC16A4, SLC51B, SNX9, TGFBR2, TMEM9, TRPC4, VPS28

Column: NIHMS1554664-supplement-Sup_DataSet_4.xlsx-GO_ALS_FB-Unnamed_167
Genes (38): ABAT, AJAP1, ALOXE3, AP1G1, ATF3, BAIAP2, BZW2, CCL21, CCN3, CDH4, CFI, CXCL9, DAB1, EGFR, EPO, LETM1, PLK1, PTPN11, PTPN14, RAB40B, RAD9A, RARA, RRAGC, SELENOF, SERP1, SIDT2, SLC39A11, SLC6A9, SOCS3, SPATA32, SQSTM1, TERF2IP, TIPE3, TNFRSF11A, TPRA1, UCN, WDFY3, ZNF692

Column: NIHMS1554664-supplement-Sup_DataSet_4.xlsx-GO_ALS_FB-Unnamed_168
Genes (38): AKT1, ANAPC2, ARFIP1, ARSI, ATP13A3, BMP8A, C1QTNF12, CELA2B, CSF1R, CYP19A1, DBNL, DMKN, ECE1, EPB42, FBXO45, FLRT2, FMNL1, FOXS1, FUCA1, GDF15, GDF9, GM2A, IHO1, LRRC32, NDUFC2, NF1, NR0B2, PDE3B, PLCZ1, PRKCD, REL, SLC33A1, SMAD3, STAT6, SYTL1, TARDBP, TLK2, ZNF217

Column: NIHMS1554664-supplement-Sup_DataSet_4.xlsx-GO_ALS_FB-Unnamed_169
Genes (38): ABI1, ADA, ADIRF, ADRA2C, ADSS1, ALOX12B, AP2A1, ATP6V0B, ATP6V1G3, AXL, AZIN2, BDNF, CEBPB, CNIH2, CSF1, ENDOG, EPHA2, F2, FABP5, FAF1, FAM110C, IL21, LIG4, MSX1, NKX3-1, PAK4, PLCB1, PPARG, PSMB11, RAB1A, SAP30L, SH2D6, SLC16A5, SLC39A5, TERT, TRIM6, TRPM1, ZNF385A

Column: NIHMS1554664-supplement-Sup_DataSet_4.xlsx-GO_ALS_FB-Unnamed_170
Genes (38): AMER2, ANKRD1, AP1S3, BAIAP2, C1QTNF12, C5AR1, CACNB2, CCIN, CCN1, CDK5R1, CDT1, CITED2, GALR2, GHSR, GJA1, GP1BA, HINFP, KLF15, MAP3K10, NAAA, NIBAN2, P2RX4, PDE5A, PDIA2, PGA3, RAN, RBPJ, S100A9, SLC23A1, SLC6A17, STX12, SYPL2, TH, THAP9, TMBIM6, UTS2R, ZFP36L1, ZWILCH

Column: NIHMS1554664-supplement-Sup_DataSet_4.xlsx-GO_ALS_FB-Unnamed_171
Genes (38): ATM, BANK1, BNIP3, CD27, CKAP5, CLASP2, DAB2, DAB2IP, E4F1, EFNA5, ENPP1, FEM1B, FUT7, HADH, HEYL, IRS2, IST1, KCNH3, LCK, LPAR6, NETO1, NF2, OSBPL9, OVOL1, PAEP, PRSS56, RBPJ, SERPINF1, SLC26A5, SLITRK1, SNAPIN, SOCS1, SRL, TRAF7, TUFT1, UNC13B, WRN, ZFYVE1

Column: NIHMS1554664-supplement-Sup_DataSet_4.xlsx-GO_ALS_FB-Unnamed_172
Genes (38): CCN3, CD244, CDK5R1, CENPS, CHEK1, CHRM5, ECM1, ENPP7, FGF3, FSCN2, GJB2, HAND2, INKA1, ITGB7, KCNMB4, LPCAT1, METTL21C, MYO1C, PDCD6, PLA2G6, PLCB1, PPP3CA, PRKAA1, PTPRR, RCC2, RFWD3, SLC9C1, SMAD3, SNAP47, SP3, SPTA1, SYT15, THBS3, TOR3A, USP47, VAMP8, WBP2, ZFYVE19

Column: NIHMS1554664-supplement-Sup_DataSet_4.xlsx-GO_ALS_FB-Unnamed_173
Genes (38): BACE1, CARD18, CASP7, CDH4, CDK1, CLN8, CNIH3, CPLX3, CREBRF, CTSK, DLG4, EFNA5, ELSPBP1, FEN1, GPR65, GRIN1, HMGA2, HORMAD2, INPP5J, MAGI2, MAPT, MCOLN2, NKX3-1, NRG3, PCNA, PDPK1, PFKL, PLEKHF1, PLSCR2, RAB14, RELA, RFX6, SLC22A13, SLC22A6, SLC9A5, TTN, TWIST1, UBAP2

Column: NIHMS1554664-supplement-Sup_DataSet_4.xlsx-GO_ALS_FB-Unnamed_174
Genes (38): ABCA5, APPL1, CSF1, CTSO, ERBB2, ESRRA, FNBP1L, HEXIM1, IL7R, ILK, KCNK1, KRAS, MYADM, OSR1, PARVB, PBX3, PEAR1, PIGP, PRKCD, RAB11B, RAD9B, RNF212, SETMAR, SHARPIN, SIRT3, SLC24A4, SLC60A2, SPNS2, SRGN, SSTR4, STK39, SYT2, TBX20, TRDN, TUB, VAMP2, VPS4B, WNT10B

Column: NIHMS1554664-supplement-Sup_DataSet_4.xlsx-GO_ALS_FB-Unnamed_175
Genes (37): AMIGO1, AQP1, ATP6V1C1, AURKB, BFSP2, BRAF, CAPN10, CASP9, CCNB1, CD274, COL4A1, ENDOG, GFRAL, INSM1, IRS2, ITPR2, LRRK2, MBIP, NEUROD6, NSMCE1, PML, PRSS58, RAB1A, RAB5A, RTN4RL2, SCRIB, SLC19A1, SLC26A6, SLC41A2, SNRNP200, SNX20, ST6GALNAC3, STIM1, SUN3, TRIAP1, VAV1, WT1

Column: NIHMS1554664-supplement-Sup_DataSet_4.xlsx-GO_ALS_FB-Unnamed_176
Genes (37): ACVR1C, ADGRB1, AFAP1, AKR1C3, AKT1, BCL2L1, C14orf39, CHP1, COL14A1, EMILIN1, FBXO4, GPX4, HBB, HES3, HSF1, INO80E, IRAK2, IST1, KRAS, LIMD1, NCK1, NKX6-3, NOL3, OR51E2, PCLO, PIP4P2, PIP5K1C, PRKD1, PXK, S1PR1, SCN2A, SLCO4C1, SNCA, SNX19, SUN1, SYTL1, TLR9

Column: NIHMS1554664-supplement-Sup_DataSet_4.xlsx-GO_ALS_FB-Unnamed_177
Genes (37): AHSG, ANXA7, APLF, AQP1, BAG3, BCL10, BCL2, BMAL1, CACNB3, CAMK1, CCZ1, CDC25C, CDK5R2, EEF2, FGF3, GRIN2A, HNRNPK, ING2, KCNJ11, LYN, MAPT, MPC2, MYO18A, NKD2, PDPK1, PFKFB2, PI4K2A, PLA2G6, PRKAR1B, REEP3, RGMA, RRS1, SCN7A, SLC16A11, SRC, WNT7B, ZBTB4

Column: NIHMS1554664-supplement-Sup_DataSet_4.xlsx-GO_ALS_FB-Unnamed_178
Genes (37): A3GALT2, AFG3L2, BAG5, CDK7, CENPX, CLTA, COL27A1, DOC2B, EPHB3, GLIS1, IDH1, ILDR2, LRRC66, LRRD1, MYO5A, MYO6, NEUROD2, NME6, NMT2, OTX2, PDE4B, PDGFA, PLA2G4E, PPP1R9A, RCC1, RRAGA, SCN11A, SFRP2, SLC16A13, SLC31A2, SOX4, SRR, STXBP6, TMEM168, TRPV2, VAV3, XCL1

Column: NIHMS1554664-supplement-Sup_DataSet_4.xlsx-GO_ALS_FB-Unnamed_179
Genes (36): AHCYL1, ALKAL2, ANKS1B, DPP4, DRAM2, DSG1, DUSP10, EGFR, ENSA, FGG, GJA1, IL1B, ING2, MTBP, MTOR, NAIP, NFRKB, NGF, NR1D2, OLA1, PIGP, PINK1, PLA2G2A, PLEKHF1, PXDC1, SEMA4D, SERPINA1, SKA2, SLC39A6, SLC6A19, SOHLH1, SVIL, SYT8, TRAK1, TRPC6, VPS26A

Column: NIHMS1554664-supplement-Sup_DataSet_4.xlsx-GO_ALS_FB-Unnamed_180
Genes (35): ADCYAP1, AGMO, AGRN, BCL2, CACNA1E, CLOCK, CNTN2, DRD2, FOXA2, FXYD2, GRM1, IGFBP3, IL27, INCA1, INPP5F, ITGAV, KIDINS220, MIB2, NDEL1, NPNT, OPTN, PLEKHA2, PROP1, RAD9A, RHNO1, S100A8, SLC26A9, SNAPIN, SPIC, SPPL3, SS18L1, STAT3, SV2A, SYN3, ZP3

Column: NIHMS1554664-supplement-Sup_DataSet_4.xlsx-GO_ALS_FB-Unnamed_181
Genes (35): ALKAL1, CERKL, CSGALNACT1, DOC2A, ERN2, FRMPD2, GRM5, HTR1B, ITGB2, ITPKB, KNTC1, MESP1, MYO5A, NECAB3, NPR1, NR2F1, PDE3A, PDGFA, PIM3, PLA2G2E, PTCH1, PTPRK, RACK1, SHLD1, SLC28A2, SLC30A2, SLCO2A1, SLFN11, SNAP47, SNX21, TACSTD2, TMEM170A, TRPM2, USP8, ZP3
